Paper: PMC11799526
Gene lists read by software from the paper's tables and supplementary files (Rummagene). Names were converted to human gene symbols, whatever the organism studied; row order is not kept.

Column: 41408_2024_1207_MOESM1_ESM.docx-0-Gene
Genes (12): BRAF EGR2 FBXW7 IKZF3 KRAS MED12 MYD88 NRAS RPS15 SF3B1 TP53 XPO1

Column: 41408_2024_1207_MOESM1_ESM.docx-2-Unnamed_0
Genes (41): ARID1A ASXL1 ATM BAZ2A BCOR BIRC3 BRAF BRCC3 CHD2 CHEK2 CREBBP DDX3X EGR2 ELF4 EWSR1 FBXW7 FUBP1 IKZF3 ITPKB KMT2D KRAS MED12 MGA MYD88 NFKBIE NOTCH1 NRAS NXF1 POT1 RPS15 SAMHD1 SETD2 SF3B1 SYNE1 TP53 TRAF2 TRAF3 XPO1 XPO4 ZMYM3 ZNF292
